Paper: PMC11720350
Gene lists read by software from the paper's tables and supplementary files (Rummagene). Names were converted to human gene symbols, whatever the organism studied; row order is not kept.

Column: 10020_2024_1054_MOESM1_ESM.docx-0-Gene
Genes (11): IGFBP1, CEBPG, GAPDH, LEF1, IL11, VEGFC, SMAD3, PRL, FGF1, BMP4, FGF22
